Source: Rummagene, which extracts columns of genes from supplementary tables. Genes are given as human symbols even where the study used another organism, and not in the table's order.

Genes (30): ABT1 ADARB1 ARIH2 CAMKK2 CHRNA7 COG2 DNAJA4 FHL2 GLS2 HIVEP2 ITGAM KCNC1 KCNS2 KLHDC8B LRRC4 LVRN LZTS3 OSBPL2 RBFOX1 RNF115 ROCK2 SLC12A5 SLC1A2 SLC38A11 SLC4A3 SNN SPIRE1 SRXN1 THTPA UBASH3B
Column: ADVS-11-2402718-s001.pdf-4-Unnamed_0

Genes (30): ADGRG6 AQP1 AQP3 ASAP2 BEND5 CAMK2D CCDC69 CNIH3 CSRP2 DRC1 EFHD2 FAP GADD45A GLCCI1 HSD11B1 LTB NCK2 NT5DC1 PLCL1 POPDC3 RSPO3 SMIM43 ST3GAL6 ST8SIA1 SULF2 TIGAR TM6SF1 UGP2 UST ZNF385B
Column: ADVS-11-2402718-s001.pdf-4-Unnamed_2

Genes (22): ATP1A1 COL5A3 DMGDH ETV3 HPDL HSPB6 MTCL1 NLN OSBPL1A PARD6A PHF20 PIK3R3 POU6F1 PREX1 PTGR3 SLC30A4 SMYD3 SPNS2 TRPS1 ZBTB7C ZNF395 ZNF584
Column: ADVS-11-2402718-s001.pdf-10-SPECC1

Genes (22): AGT CARNS1 CLCA2 DAAM2 ERBB3 FAM107B FOXO6 FZD7 LRRC42 MAMDC2 MBOAT2 MCAM PDE8A PLLP PRUNE2 RAI14 SPP1 TMEM144 TP53INP2 TYMS UGT8 UNC5B
Column: ADVS-11-2402718-s001.pdf-10-ANLN

Genes (28): ATP2B1 ATP8B3 B4GALT2 CHRD CRIP2 DNAL4 ENTPD4 FAM13A GEMIN4 HR INTU KCNK12 MKNK1 OCA2 PBXIP1 PCBD1 PDLIM5 PISD PLPPR2 SFRP2 SPATC1L TFDP2 TMEM47 TMPO TRERF1 TTLL6 ZNF516 ZNF618
Column: ADVS-11-2402718-s001.pdf-11-SDC3

Genes (27): ACAN CBLN1 CDK6 COL24A1 CRYM CTSV CYP26A1 DGKH ELOVL1 ENPP2 FERMT1 FRMD4B HAPLN2 HHIP HOXD1 MAL OLAH PLCD3 PLEKHH1 PPP1R14A RASGRP3 REEP3 SEMA4C SLC5A11 SPSB1 THBS2 TNC
Column: ADVS-11-2402718-s001.pdf-11-HACD4

Genes (30): ABLIM2 B9D1 CBLN4 CDH22 CDH8 CHST9 DAB1 DACT2 EMILIN3 EOGT EPHX4 FAT3 FBXO15 FCN3 FNDC1 KCNN3 LCORL LRRTM1 PALMD PAX6 PGAP1 RSPH9 SV2C TDRD6 TESPA1 THBS1 TMEM100 TWIST1 VWC2 WFIKKN1
Column: ADVS-11-2402718-s001.pdf-12-SERPINE2

Genes (30): AQP8 ARC ATF4 CD99 CDR2L CPEB2 CPM EXTL1 FAT2 GJC2 ID4 KCNK10 MYRF NEU4 NKAIN1 OPRK1 OTUD7B PHLDA3 PLPP2 PLXDC1 PNPLA3 PTPRD RHBDL2 RNF130 RTKN SLITRK6 TSKU TTPAL TTYH2 ZYX
Column: ADVS-11-2402718-s001.pdf-12-CDC25B

Genes (34): AATF ACSL6 ADO ANKRD9 ARL9 BMAL1 CDH7 CHRNA1 CYB5R3 DCAF6 ERO1A EXTL2 FGF9 GABRB1 GOLM1 HOMER1 KCNIP2 KCTD8 LNX1 LRRK2 MET NLGN1 PDZK1 PPARGC1A PREP PRPS2 PTGFRN RARB RGS22 RSPO2 SCN1A SESN1 TMEM254 VAMP1
Column: ADVS-11-2402718-s001.pdf-13-Unnamed_0

Genes (33): ACCS ANKRA2 ARAP2 BCL11A CDH11 DSEL DYRK2 EBP ENO2 F2R FRMD3 GPD2 GRIA1 IQCB1 KCNA5 KLHL5 MAPK7 MTFR1 NOS1AP NPNT NRG1 PCDH10 PIK3AP1 SOX4 TSPAN18 TSPAN33 VAT1L WDR1 WLS WNT16 WT1 ZFHX3 ZNF311
Column: ADVS-11-2402718-s001.pdf-13-Unnamed_3

Genes (26): ACSS2 ADGRL2 ARHGAP1 BTG3 CAMK4 CHD1L CHRDL2 DACT1 DCLK3 DENND5A DIAPH2 FBXO40 FEM1C GALNT12 NECAB2 NFE2L2 NLK PENK PTPRF PVALB SLC29A4 SYT17 TAF7L TFRC TRIM37 VAV3
Column: ADVS-11-2402718-s001.pdf-14-CDH12

Genes (26): ABHD17B ACVR2A ANKFN1 CAMK2G CCNE2 CEP85 CNTN4 DCBLD2 DCLRE1C FCHSD1 IDH1 IQSEC1 KLF7 LIX1 NCAM1 NOL3 OPRM1 PLCB4 PRMT2 RASEF RECK SLC24A2 SLC26A2 SLCO4A1 SUMF1 TRDN
Column: ADVS-11-2402718-s001.pdf-14-ARL8A

Paper: PMC11434125
